Paper: PMC5896562 (part 32 of 67)
Gene lists read by software from the paper's tables and supplementary files (Rummagene). Names were converted to human gene symbols, whatever the organism studied; row order is not kept.

Column: NIHMS882515-supplement-Supp_Table_4.xlsx-GSEA_Genesets_Analyzed-NDUFS2
Caption: to annotate differentially enriched biological pathways (Fig. 2b, c, Extended Data Fig. 4, and **Supplementary Table 4a–f**)
Genes (1054): AASDHPPT, ABCA3, ABCA8, ABCC1, ABCC4, ABCD4, ABHD3, ABHD8, ABI1, ABI2, ACIN1, ACO1, ACOT7, ACTR1B, ACVR1, ADAMTS7, ADCY6, ADCY7, ADD2, ADD3, ADM, ADORA2B, ADRB2, ADRM1, AGPAT3, AHCY, AHNAK, AIFM1, AKAP12, AKR1B1, AKT1, AKT1S1, AKT2, ALCAM, ALDH5A1, AMFR, ANGPT1, ANGPTL2, ANGPTL4, ANK3, ANKH, ANKRD27, ANKRD36, ANKRD37, ANKRD9, ANLN, ANO3, ANP32E, ANXA2R, AP1S2, AP3B1, AP4B1, APBB3, APH1B, API5, APOE, APP, APPL1, ARCN1, ARHGAP18, ARHGAP26, ARHGAP45, ARHGAP5, ARHGEF17, ARHGEF39, ARHGEF6, ARID5B, ARL4D, ARL8B, ARMC8, ARRDC1, ARRDC2, ARSB, ASB1, ASNS, ASPM, ATAT1, ATF1, ATF2, ATM, ATOX1, ATP13A2, ATP13A3, ATP1B1, ATP23, ATP5F1B, ATP5MC2, ATP5MF, ATP6V0E1, ATP6V1E1, ATRX, AURKA, AZI2, B2M, B4GALT5, BAALC, BAD, BARD1, BATF3, BAX, BCAN, BCAR1, BCAT1, BCHE, BCL10, BCL11A, BCL6, BEX2, BHLHE40, BIRC2, BIRC3, BIRC5, BLCAP, BLVRA, BMP8B, BNIP3, BORCS6, BPTF, BRAF, BRCA1, BST2, BTBD3, BTG2, BUB1, C1orf50, C22orf39, C9orf40, C9orf78, CALM1, CALM3, CALR, CALU, CAMTA1, CAPS, CAPZA2, CARD10, CASP10, CASP3, CASP4, CASP8AP2, CAV2, CAVIN1, CCDC85B, CCDC88A, CCL18, CCN1, CCNA2, CCNB2, CCND1, CCND3, CCNE2, CCNG2, CCNH, CCNT1, CCT5, CD151, CD200, CD22, CD47, CD81, CDC20, CDC34, CDC42BPA, CDC42EP2, CDC6, CDH13, CDH8, CDIP1, CDK2, CDK5RAP2, CDKN1A, CDKN2C, CDKN3, CDR2, CEBPZ, CELF2, CENPA, CENPE, CENPM, CENPU, CEP76, CEP83, CFAP97, CGRRF1, CHD4, CHFR, CHMP1A, CHMP1B, CHN2, CHPF, CHST11, CKAP2, CKS1B, CLN6, CMPK1, CNRIP1, COG5, COL3A1, COMMD7, COPB2, COPZ2, CORO1C, COX15, COX18, COX4I1, COX5B, COX6A1, COX6B1, COX7A2L, CREB3L2, CRLS1, CSK, CSNK2B, CTNS, CTSB, CTSH, CTSL, CXADR, CXCL16, CXCR4, CYB561, CYBB, CYFIP2, DAP, DAP3, DAZAP1, DCPH1, DDAH1, DDIT3, DDX42, DDX5, DDX54, DENND1B, DEPTOR, DGKD, DHCR7, DHX15, DHX8, DKC1, DLG4, DNAJB1, DNAJB9, DNAJC6, DNM2, DNM3, DNMT1, DPM1, DPM3, DPYSL2, DUS1L, DUSP1, DUSP5, DUSP6, DXO, DYNLL2, E2F4, E2F5, EBP, ECHDC1, ECM1, ECT2, EDNRB, EEA1, EEF1D, EFHD1, EFNA3, EFNA4, EHD4, EID3, EIF1B, EIF2AK3, EIF2S1, EIF3M, EIF4B, EIF4EBP1, EIF4G2, EIF4H, EIF5, ELF1, ELK3, ELL2, ELOVL5, ELP5, EMC2, EML1, EML2, EMP2, ENG, ENPP2, ENTPD5, EPB41L4B, EPHB2, EPN2, EPRS1, ERCC1, ERP44, ETFBKMT, EXOC6, EXOSC3, EXOSC9, EZR, FAH, FAHD2A, FAM131A, FAM193B, FANCA, FAP, FARSB, FASN, FBLN7, FBXL14, FBXL7, FBXW2, FDFT1, FDX1, FGF7, FGFR2, FGL2, FIGN, FJX1, FLNB, FLVCR1, FNDC3B, FNTA, FOS, FOSB, FOXK2, FOXN3, FOXO4, FUT9, FXYD3, FZD5, GABBR1, GADD45B, GALE, GALNT12, GAPDH, GATB, GATM, GCAT, GDAP1, GEM, GEMIN6, GFER, GFUS, GGH, GJB1, GK, GK3, GLA, GLI3, GLRX, GNAI1, GNAS, GNB1, GNG10, GNG11, GNG12, GNG2, GNG5, GNG7, GPC6, GPX3, GRB10, GRB2, GSK3A, GSN, GSS, GSTP1, GSTT1, GTF2H1, GTF2H4, GTF3C1, GTF3C4, H2AC20, H2AX, H3C6, H4C11, HADHB, HCLS1, HDAC1, HDAC11, HDAC2, HDAC4, HDAC6, HDHD5, HEG1, HIP1R, HIVEP3, HLA-C, HLA-E, HMBS, HMGB3, HMGCR, HNRNPH1, HOMER2, HPS4, HS3ST3B1, HSP90AB1, HSP90B1, HSPE1, HTATSF1, HUS1, ICAM1, ID4, IDH1, IER5, IFI30, IFI6, IFIT3, IGFBP2, IGFBP5, IGFBP7, IK, IL13RA1, IMP3, INHA, INSIG2, INTS8, IRF1, ITGB3, ITGB3BP, ITGB5, ITPR3, IVNS1ABP, JADE3, JAK1, JAKMIP2, JOSD1, KATNAL2, KBTBD11, KCNK2, KCTD15, KCTD7, KDM4B, KHDRBS3, KIF18B, KIF20B, KIF21B, KIF22, KIF2C, KIF4A, KIF5B, KLF9, KLHL13, KLHL14, KLK6, KPNA3, KPNA5, KRCC1, KRT18, LAMB1, LAMP2, LANCL2, LARP1, LAS1L, LATS1, LATS2, LDAF1, LEF1, LGALS1, LGALS8, LIF, LIG3, LMAN2, LPAR2, LRATD2, LRCH4, LSM2, LSS, LST1, LUM, LY6E, LYST, MACF1, MAD1L1, MAFF, MAN2A1, MANBA, MAOA, MAP1S, MAP3K1, MAP3K11, MAP3K7, MAP9, MAPK1, MAPK13, MAPK7, MAPK8IP1, MAPKAPK2, MARCKS, MARK3, MAST2, MBOAT2, MCCC2, MCM10, MDH1, MDM2, ME3, MECOM, MED20, MET, METTL3, MFGE8, MFSD6, MGAT1, MICAL1, MICAL2, MIEN1, MKI67, MKNK2, MKRN3, MLANA, MLEC, MLXIP, MMP11, MND1, MON2, MPHOSPH9, MPP2, MPZL2, MRM1, MRPL13, MRPL15, MRPL18, MRPL28, MRPS23, MSH2, MSH6, MSL2, MT1A, MT1X, MT2A, MT3, MTCH2, MTHFD2, MTMR1, MTMR3, MTMR7, MTUS1, MVB12B, MYC, MYH9, MYL12B, MYL6, MYO16, MYOM1, NAA15, NAA38, NACA, NACC2, NAGLU, NARF, NARS1, NAV3, NBL1, NCAPD2, NCK1, NCK2, NDC80, NDEL1, NDN, NDRG1, NDRG2, NDUFA13, NDUFA2, NDUFB11, NDUFB6, NDUFV3, NETO2, NFAT5, NFATC4, NFE2L3, NFIB, NFIL3, NFKBIA, NFS1, NHEJ1, NIM1K, NIT1, NKX3-2, NLK, NMB, NME3, NMRAL1, NMRK1, NMT1, NOL4L, NOL6, NPAS2, NPM1, NR3C1, NR6A1, NRAS, NRN1, NRP1, NSD2, NT5E, NTN1, NUCB2, NUP214, NUP50, NUSAP1, NUTF2, OAS1, ODC1, ODF2, OLFML2A, OPCML, OR5J2, ORAI3, OSTC, P4HTM, PACS1, PADI2, PAIP1, PALMD, PAQR4, PARP1, PATJ, PAX6, PAX8, PCLAF, PCNA, PDCD10, PDCD4, PDCL3, PDE4B, PDHA1, PDIA5, PDK2, PDLIM1, PDPN, PDXK, PDZD11, PEA15, PELI2, PEPD, PEX1, PEX10, PEX11A, PFDN5, PGM1, PGM2, PHB1, PHF20, PHLDA1, PHLDA2, PIGX, PINK1, PIP4K2A, PIP5K1C, PITPNC1, PKN1, PLA2G3, PLA2G4A, PLAUR, PLD3, PLEKHO2, PLK2, PLK4, PLS1, PMEPA1, PMF1, PML, PNMA8B, PNN, POFUT1, POLA1, POLD4, POLE2, POLG2, POLR2I, POLRMT, POMZP3, POP4, PPA2, PPDPF, PPFIA4, PPP1R11, PPP2R5A, PPP3CA, PPP5C, PPP6C, PRC1, PRDX2, PREPL, PRKAG2, PRKAR1A, PRPF3, PRPF31, PRPF6, PSEN1, PSMA5, PSMA7, PSMB5, PSMB8, PSMC5, PSMD13, PSMD5, PSME4, PTGFRN, PTPN14, PTPN2, PTPRM, PUF60, PURB, PXMP4, QSOX1, RAB13, RAB1A, RAB22A, RAB31, RAB35, RAB3A, RABEP1, RABGGTB, RAC1, RACGAP1, RAD1, RAD51AP1, RAD9A, RAMP1, RAMP2, RANBP2, RANGRF, RAP1GAP, RAPGEF1, RARS1, RASSF1, RBBP8, RBM14, RBM3, RBM5, RBPJ, RC3H2, RCC1, RCC2, RDX, REL, RENBP, RERE, RFC3, RFC4, RGL1, RHOB, RHOT2, RICTOR, RIF1, RNASE1, RNASE4, RND3, RNF130, RNF182, RNF19B, RNFT2, RPA1, RPA3, RPL27A, RPL38, RPLP2, RPS13, RPS19, RPS20, RPS21, RPS23, RPS27L, RPS29, RPS5, RPS6KA5, RRM1, RSKR, RTKN, RTL8C, RTN2, RXRA, S100A11, SAC3D1, SACM1L, SAP30BP, SCAMP2, SCARA3, SCD, SCG5, SCLY, SCN1B, SCUBE2, SDCBP, SDCBP2, SDHD, SEC22A, SEC23B, SEC23IP, SEC24D, SELENOK, SEMA3B, SEMA5A, SEMA5B, SEPSECS, SERPINA3, SERPINH1, SERTAD1, SESN3, SET, SF3B6, SFPQ, SFRP1, SGK1, SGPL1, SGTA, SH3GL3, SHC1, SHROOM2, SIM2, SIN3A, SIRT2, SIRT5, SIVA1, SKAP2, SKIC2, SLBP, SLC12A7, SLC16A1, SLC16A4, SLC1A4, SLC1A5, SLC20A1, SLC25A1, SLC25A13, SLC25A4, SLC27A2, SLC27A3, SLC29A2, SLC2A3, SLC35B4, SLC37A4, SLC39A14, SLC40A1, SLC67A1, SLC6A6, SLC6A9, SLITRK1, SMAD1, SMAD2, SMAD3, SMARCA2, SMC2, SMC3, SMG1, SMIM15, SMO, SNAPC4, SNRNP40, SNRNP70, SNRPA1, SNTA1, SNX10, SOD1, SOD2, SON, SOX10, SOX2, SOX4, SPARC, SPATS2L, SPDL1, SPG7, SPNS2, SQSTM1, SRC, SRF, SRGN, SRP72, SRPK1, SRSF2, SRSF5, ST7, STARD13, STAT1, STBD1, STEAP1, STUB1, STX12, STX7, STXBP1, STXBP6, SUFU, SUMO2, SYN3, TAF10, TAF12, TAF13, TAF1A, TAF2, TAGLN2, TAMM41, TAPBP, TARDBP, TAX1BP3, TBCD, TBL1X, TBP, TBX2, TCF4, TEAD4, TEDC1, TESK1, TEX264, TFAP2A, TFAP4, TFDP1, TFIP11, TGDS, TGFB2, TGFBR3, THBS2, THYN1, TIA1, TIMP3, TK1, TLR2, TLR3, TM4SF1, TM9SF4, TMBIM6, TMEM144, TMEM147, TMEM154, TMEM176B, TMEM18, TMEM38B, TMEM43, TMEM45A, TMEM97, TNFAIP3, TNFAIP8, TNFRSF12A, TNFRSF1A, TNFSF13, TNKS2, TNPO2, TOMM20, TONSL, TP53, TPD52L2, TPP1, TPST1, TPT1, TRADD, TRAF2, TRAF3IP2, TRAF4, TRAF6, TRAM1, TRAP1, TRIB1, TRIM13, TRIM2, TRIM26, TRIM32, TRIM9, TRPS1, TSC22D1, TSC22D3, TSG101, TSN, TSPAN13, TSPAN33, TSPYL2, TST, TTC3, TTL, TTLL5, TUBB, TUBB3, TUBB6, TUBG2, TXNIP, TYR, UBE2D2, UBE2G2, UBE2I, UBE2J1, UBE2L6, UBE2S, UBLCP1, UBQLN1, UBR1, UCK2, UFM1, UHRF1, UNG, UPF1, UQCR11, UQCRC2, USP15, USP2, USP20, USP33, UTP11, UXS1, UXT, VARS2, VASH1, VDAC1, VEGFA, VPS13B, VSIG10, WASF2, WDR54, WDR75, WEE1, WIPF1, WIPF2, WNK1, WRAP73, WWC1, XPO1, XPO5, YWHAH, ZBED3, ZC3H12A, ZC3HAV1, ZCCHC14, ZDHHC17, ZFTRAF1, ZFYVE1, ZNF135, ZNF136, ZNF142, ZNF146, ZNF175, ZNF177, ZNF184, ZNF185, ZNF22, ZNF266, ZNF267, ZNF32, ZNF346, ZNF350, ZNF367, ZNF45, ZNF485, ZNF524, ZNF532, ZNF76, ZNF83, ZNRF3, ZSCAN12, ZSCAN9, ZWINT, ZYX, ZZZ3

Column: NIHMS882515-supplement-Supp_Table_4.xlsx-GSEA_Genesets_Analyzed-UQCRFS1
Caption: to annotate differentially enriched biological pathways (Fig. 2b, c, Extended Data Fig. 4, and **Supplementary Table 4a–f**)
Genes (1063): AAK1, ABCB6, ABHD8, ACAA1, ACACA, ACADSB, ACKR3, ACOT7, ACOX1, ACP6, ACSF2, ACSL1, ACSL3, ACTG1, ACTR2, ACTR3B, ACVR1, ACVR1B, ACVR2B, ADAM17, ADAMTS15, ADAMTS8, ADD3, ADNP, ADORA2A, AFF1, AGPAT1, AGPAT2, AHNAK, AHNAK2, AIG1, AK3, AK7, AKAP1, AKAP13, AKR7A3, AKT1, ALAD, ALDH3A2, ALDH5A1, AMPD2, AMPH, ANK3, ANKRD10, ANKS1A, ANKS1B, AP4E1, AP4S1, APCDD1, APH1B, API5, APOBEC3G, APOC1, APPL2, ARFGEF2, ARHGAP17, ARHGAP21, ARHGAP4, ARHGEF10, ARHGEF11, ARHGEF2, ARID1A, ARID5B, ARL16, ARL6IP1, ARPC5L, ART3, ASAP2, ASB2, ASPM, ATF2, ATF4, ATF6, ATL2, ATM, ATP2A1, ATP5F1A, ATP5PO, ATP6V0A1, ATP6V1E2, ATRX, ATXN1, ATXN10, ATXN2, ATXN7, AUH, AURKA, AVPI1, AZIN1, B3GALNT1, B4GALT1, B4GALT6, BAD, BAG3, BARD1, BAX, BBS4, BCAN, BCKDHA, BCL10, BCL2, BCL2L1, BCL2L11, BCL2L2, BCL6, BCL7A, BDH1, BEX1, BICC1, BID, BIRC5, BMP2K, BMPR1B, BNIP2, BPNT2, BRAF, BRCA1, BRD8, BRPF3, BST2, BTBD1, BTG1, BTG2, BUB1, BYSL, C1QTNF3, C1QTNF6, C2CD5, C3orf18, CA2, CALCOCO1, CANX, CAPG, CAPN1, CAPNS1, CASP3, CASP7, CASP8AP2, CASP9, CAST, CAV2, CBFA2T2, CBLB, CCNE2, CCNF, CCNG2, CCNL1, CCS, CCT2, CD302, CD36, CD58, CD59, CD74, CD83, CDC26, CDC40, CDC42, CDC42BPG, CDC42EP3, CDC6, CDCA5, CDCA7, CDCA8, CDH1, CDH13, CDK1, CDK13, CDK2AP1, CDK5RAP2, CDK7, CDKN1A, CDKN2B, CDKN2C, CDKN2D, CDT1, CDYL, CELF1, CENPF, CENPI, CENPU, CEP350, CEP55, CEP57, CFAP97, CFLAR, CGRRF1, CHAF1B, CHCHD5, CHD2, CHEK2, CHMP3, CHMP7, CHST2, CHST3, CHST6, CIMAP3, CINP, CIT, CITED2, CKAP5, CKS2, CLASRP, CNPY3, CNRIP1, CNTNAP1, COA8, COBL, COG3, COL4A5, COL4A6, COL9A3, COMMD2, COPE, CORO2B, COTL1, COX10, COX18, COX5A, COX6C, COX7A2L, COX7C, CPD, CPNE1, CPSF3, CPT1A, CRIP1, CSGALNACT1, CSPP1, CSRNP2, CTBP1, CTBS, CTDP1, CTNNA1, CTNNAL1, CTNND1, CTPS1, CTSO, CWC15, CX3CL1, CYB5A, CYC1, CYCS, CYLD, CYP26B1, DAB2IP, DAXX, DBN1, DBNDD2, DCAF17, DCAF4, DCBLD2, DCXR, DDIT3, DDR2, DDX19B, DGCR8, DHFR, DHRS2, DHRS7, DHX8, DIP2A, DLD, DLG1, DLG4, DMC1, DMXL1, DNAJB2, DNAJC15, DNMBP, DNPEP, DOCK11, DPF3, DPM1, DPM2, DTL, DTNA, DUS1L, DUSP3, DVL1, DYNC1I1, DYNLRB1, DYRK2, DYRK4, E2F2, EAPP, ECE1, ECE2, ECH1, EEA1, EEF1AKMT1, EEF1G, EFEMP2, EFTUD2, EHD1, EHF, EIF1AX, EIF3A, EIF4A3, EIF4B, EIF4G1, EIF5A, ELMO2, ELOF1, ELOVL6, ELP3, EMP1, ENO1, EPB41L2, EPHA3, EPHB2, ERBIN, ERF, ERGIC2, ERGIC3, ERLIN2, ERO1A, ESD, ETFB, EXO1, EXOC7, EXOSC4, EZH2, FANCA, FANCC, FBP1, FBXO5, FCGR2A, FDFT1, FDPS, FGF11, FGF13, FKBP14, FLNA, FLNB, FOLH1, FOSB, FOSL2, FOXC1, FRMD6, FSTL1, FSTL3, FUT9, FXYD3, FYB1, GABPB2, GADD45B, GALK1, GALNT10, GANAB, GASK1B, GATAD2A, GBE1, GCA, GCAT, GDF11, GDPD5, GFOD1, GJA1, GKAP1, GLG1, GLI3, GMDS, GMFG, GMNN, GMPS, GNA11, GNAQ, GNB4, GNG10, GNG7, GNPDA1, GOLT1A, GOLT1B, GOSR2, GPD1, GPR162, GPR17, GPT2, GPX1, GRB10, GREB1, GRK2, GSDME, GSN, GSTA4, GSTM3, GSTO1, GSTP1, GTF2A2, GTF2H4, GYG2, GYS1, H1-0, H3C1, H3C11, H4C3, HACD2, HACD3, HAS2, HAUS2, HBS1L, HCLS1, HDAC4, HDAC6, HDAC9, HDDC3, HDGFL2, HEG1, HERC5, HIBCH, HIF1A, HIKESHI, HIPK3, HK2, HLA-C, HLF, HM13, HMGA1, HMGB2, HMGCL, HMGN4, HMMR, HMOX1, HNRNPH1, HOXA10, HRAS, HRK, HSPA2, HSPA4, HSPA4L, ID1, ID2, ID3, IDH1, IFI27L2, IFI30, IFIT1, IFRD1, IFT88, IGF2R, IKBKE, IL6ST, IL7R, ILF3, INPP5A, INSIG2, IP6K1, IQSEC2, IRAK2, ISCA1, ITCH, ITFG1, ITGA5, ITGAV, ITGB1, ITPR1, ITPR2, JAG2, JMY, KBTBD6, KCNA2, KCNK1, KCTD12, KDELR2, KDM5B, KEAP1, KHSRP, KIDINS220, KIF18B, KIF1B, KIF21A, KIF23, KIF3C, KIF4A, KITLG, KLF10, KLF15, KLF7, KLF9, KLHL23, KNOP1, KPNA2, KPNA4, LAMA3, LAMA4, LAMP1, LAP3, LATS1, LATS2, LCLAT1, LDHA, LDHB, LETM1, LHFPL2, LIMK1, LIN9, LIPG, LLGL2, LLPH, LMO4, LOXL2, LRFN3, LRP2, LRP5, LRP8, LRRFIP2, LST1, LTA4H, LTBR, LYN, LYRM9, MAF, MAGI2, MAN2B1, MAP1A, MAP2K4, MAP3K10, MAP3K13, MAP3K20, MAP3K3, MAP4K4, MAPK1, MAPK11, MAPK3, MAPK8, MAPKAPK2, MAPT, MAST2, MAU2, MBD4, MBP, MCC, MCF2L, MCL1, MCM6, MDC1, MDFIC, MDM2, MDM4, MED12, MED15, MED17, MEF2C, MEGF10, MEX3C, MFAP3L, MGLL, MIA2, MICALL1, MICALL2, MID1, MID1IP1, MITF, MKNK2, MLLT11, MMP11, MMP2, MMS19, MNS1, MPG, MPV17, MRPL12, MRPL2, MRPS28, MRPS33, MSN, MT1F, MTOR, MTUS1, MX1, MXI1, MYC, MYD88, MYO6, MYOM1, MYORG, N4BP2, NAA10, NAGLU, NAGPA, NAP1L5, NAV1, NAV2, NBEA, NBN, NCAPH, NDC80, NDRG4, NDUFA1, NDUFA13, NDUFA6, NDUFA9, NDUFB10, NDUFB7, NDUFS1, NEDD9, NEIL2, NEK2, NEK7, NET1, NFATC3, NFIB, NFKB1, NFKBIE, NIPSNAP3B, NLRC5, NOD1, NOP16, NOP56, NPAS2, NPAS3, NPC1, NPR3, NR2F2, NSD1, NSD2, NSMCE4A, NSMF, NSUN3, NSUN5, NUDT15, NUFIP1, NUMA1, NUP133, NUP214, NUPR1, NXT2, OAZ3, OGA, ONECUT2, OR2B6, ORC4, ORC6, OSMR, OTUD1, OTUD5, OXCT1, OXSR1, P4HA1, P4HB, PAIP2, PAQR4, PARP10, PARP12, PCK2, PDCD4, PDE4DIP, PDHB, PDLIM1, PDP1, PDS5B, PDXK, PELI1, PEX13, PFKL, PFKP, PFN2, PGK1, PGM1, PGM5, PHKA2, PHYH, PIDD1, PIGA, PIM1, PIP4K2B, PJA2, PKIA, PLA2G12A, PLA2G4A, PLAA, PLAG1, PLAUR, PLEKHF2, PML, PMP2, PMPCA, PNN, POLD1, POLD4, POLE2, POLI, POLR2J, POLR3GL, POMP, POU2F1, PPAN, PPAT, PPM1A, PPM1D, PPOX, PPP1R10, PPP1R3B, PPP1R3C, PPP1R7, PPP2R2B, PPP2R5A, PPP2R5B, PPP2R5C, PPP3CB, PPP3CC, PRC1, PRDX2, PREX1, PRKAB2, PRKAR2B, PRKCA, PRKCZ, PROS1, PRPF39, PRPF4, PRR7, PRSS53, PSD3, PSEN1, PSEN2, PSMA1, PSMA3, PSMA6, PSMB1, PSMB7, PSMB8, PSMC6, PSMD1, PSMD11, PSMD7, PSRC1, PTK2B, PTPA, PTPRG, PTPRM, PUM3, PYGB, QPRT, QSOX1, RAB11FIP2, RAB13, RAB22A, RAB27A, RAB30, RAB35, RAB3B, RAB3GAP1, RAB5C, RABGAP1, RAC1, RAD51, RAD54B, RAI14, RAN, RANBP1, RANBP2, RAP2B, RAPGEF6, RASA1, RBBP4, RBM14, RBM34, RBM42, RBPMS, REC8, REEP5, REL, RELA, RENBP, RESF1, RFC2, RFC3, RFC4, RFC5, RGS2, RHOC, RIN2, RIOX2, RIPK1, RNASE4, RNASEH2A, RNASET2, RND2, RNF114, RNF145, RNPS1, ROCK2, RPA2, RPL24, RPL26, RPL30, RPL39, RPL5, RPN1, RPS14, RPS20, RPS21, RPS27A, RPS6KA4, RPS6KB1, RPS8, RPS9, RRAGD, RTCA, RTKN, RTP4, RUFY3, RUVBL1, RYK, S100A16, S100A4, S100A6, SASH1, SBNO2, SCD, SCG5, SCN4B, SCUBE1, SDC1, SDHB, SDHD, SEC22B, SEL1L, SEMA5A, SERBP1, SERPINB6, SERPINH1, SERPINI1, SF3A3, SFR1, SGK2, SGK3, SH3BGRL, SH3BP1, SHC1, SHC4, SIAH1, SIK2, SIK3, SINHCAF, SIPA1L2, SIRT6, SLC1A4, SLC1A5, SLC22A4, SLC25A1, SLC25A15, SLC29A1, SLC2A1, SLC2A4, SLC35D2, SLC38A2, SLC39A6, SLC43A1, SLC44A1, SLC7A1, SLC7A11, SLC9A8, SLPI, SMAD7, SMAGP, SMARCA1, SMC3, SMS, SNRK, SNRNP70, SNRPF, SNTB1, SNX30, SOCS2, SOD2, SON, SORBS1, SOX12, SOX21, SOX4, SP1, SP4, SPATA6, SPC25, SPINT1, SPON1, SPP1, SPRY2, SPRY4, SPTBN2, SRC, SREK1, SRGAP2, SRGN, SRPK2, SRSF1, SRSF3, SRSF6, SSC4D, SSR4, ST13, ST6GALNAC4, STAM, STARD8, STAT1, STAT3, STEAP1, STMN1, STX12, STX4, STX6, STXBP4, SUGT1, SULF2, SUMO1, SUPT7L, SURF6, SUSD6, SVIL, SYMPK, SYN3, SYNGR2, SYNRG, SYS1, SYTL4, TADA2A, TAF10, TAF13, TARS3, TBC1D31, TBC1D8, TBCB, TBP, TCEANC2, TCF4, TCP11L2, TENM2, TFPI2, TFRC, TGFB3, TGFBR2, THBS1, THBS3, THOC2, TIMM17A, TIMP1, TINF2, TK1, TLE2, TLK2, TM9SF2, TMCC3, TMEFF1, TMEM109, TMEM158, TMEM163, TMEM38B, TMEM45A, TMEM97, TMT1A, TNC, TNFAIP3, TNFAIP6, TNFRSF10B, TNFRSF14, TNFRSF1A, TNFSF13B, TNIP1, TNIP2, TNRC6C, TOM1L1, TOMM7, TOMM70, TOP1, TOPBP1, TOX, TP53, TPD52L1, TPP2, TPPP, TPR, TRA2B, TRAF3, TRAF4, TRAF6, TRIAP1, TRIL, TRIM23, TRIM3, TRIM37, TRIOBP, TRMT10C, TRPM2, TSC1, TSC2, TSPAN5, TSPAN6, TSPAN7, TUBA4A, TUBB6, TUFT1, TWF1, TYMP, TYR, UBA52, UBAC1, UBE2D3, UBE2H, UBE2L3, UBE2L6, UBE2M, UBE2N, UBE2V2, UBE3A, UBTD1, UBXN8, UCN, UCP2, UGDH, UQCC1, UQCRQ, USP1, USP34, USP8, USPL1, VAMP2, VAMP3, VAMP4, VAPB, VEGFA, VPS28, VPS39, VPS41, VWF, WARS1, WDR75, WIPI1, WRNIP1, XIAP, XRN1, YRDC, YWHAQ, ZBTB17, ZBTB18, ZBTB42, ZC3HAV1L, ZCCHC14, ZER1, ZFAND6, ZFP36, ZFP36L1, ZFP37, ZFX, ZFYVE9, ZKSCAN1, ZMIZ2, ZMPSTE24, ZMYND11, ZMYND8, ZNF133, ZNF148, ZNF154, ZNF174, ZNF202, ZNF226, ZNF273, ZNF292, ZNF43, ZNF622, ZSCAN25

Column: NIHMS882515-supplement-Supp_Table_4.xlsx-GSEA_Genesets_Analyzed-MRPS16
Caption: to annotate differentially enriched biological pathways (Fig. 2b, c, Extended Data Fig. 4, and **Supplementary Table 4a–f**)
Genes (1062): A1BG, AARS1, ABI2, ABL1, ABT1, ACADM, ACADVL, ACAN, ACSL3, ACVR1B, ADAMTS9, ADAMTSL1, ADCY7, ADCY8, ADD3, ADRM1, AHI1, AIF1L, AKT1S1, AKT2, ALCAM, ALDH6A1, ALG5, ALX1, AMACR, AMD1, AMIGO2, AMOT, AMPD3, ANAPC13, ANAPC15, ANAPC2, ANG, ANGPTL2, ANGPTL4, ANKRD28, ANKRD36B, ANXA1, ANXA5, AP3M1, AP4S1, APBA1, APBB2, APOBEC3F, APOM, APTX, ARHGAP11A, ARHGAP4, ARHGAP42, ARHGDIB, ARHGEF1, ARHGEF11, ARHGEF2, ARID4B, ARL3, ARMCX2, ARPC5, ASAH1, ASAP3, ASB2, ASNS, ATAD2, ATF1, ATF4, ATOX1, ATP1A1, ATP1B1, ATP2A3, ATP5F1C, ATP5MF, ATP6V0C, ATP6V0D1, ATP6V0E1, ATRNL1, ATRX, AURKA, B2M, B3GNT2, B4GALNT4, BAG1, BAIAP2, BBOX1, BCAR1, BCKDK, BCL10, BCL2, BCL2L1, BEST1, BEX3, BIRC3, BIRC5, BNIP2, BNIP3L, BOK, BPGM, BST1, BTG2, CA12, CA9, CABLES1, CACNB1, CALCOCO1, CANT1, CAPG, CAPN1, CASP7, CBX6, CCDC186, CCDC51, CCNB1, CCND1, CCND3, CCNE1, CCNE2, CCNF, CCNG1, CD200, CD47, CD83, CD9, CDC25B, CDC25C, CDC37, CDC42EP4, CDC6, CDC7, CDCA8, CDH1, CDH2, CDK1, CDK17, CDK2, CDK4, CDK5RAP3, CDK6, CDK8, CDKN2AIP, CDR2L, CDT1, CEBPG, CENPA, CENPL, CENPM, CENPU, CEP57, CFAP418, CFL2, CHAC1, CHAC2, CHEK2, CHIC2, CHN1, CHST2, CHST3, CIB1, CISH, CKAP4, CKS1B, CLDN7, CLOCK, CLTA, CMBL, CMPK1, CMTM7, CNOT2, COG6, COG7, COL11A1, COL18A1, COL3A1, COL5A2, COMMD5, COMMD8, COPA, COPE, COPS8, COQ8A, COQ9, COTL1, COX15, COX7B, CPE, CPNE7, CPT1B, CPVL, CRADD, CRAT, CRIPT, CSF1, CSGALNACT2, CSK, CSNK1A1, CTBP2, CTCF, CTNNBL1, CTNND1, CTNS, CTPS2, CTSO, CUX1, CX3CL1, CYFIP2, CYLD, CYP1B1, CYP51A1, CYTH2, DAP, DAPK3, DBN1, DCTN5, DDIT4, DDX54, DENND3, DENND4A, DENND5A, DENR, DESI1, DGKE, DGKZ, DHCR24, DHRS13, DHX9, DKK3, DLGAP4, DMAC2, DNAAF9, DNAJB1, DNM2, DPAGT1, DPM1, DPM2, DPYD, DPYSL5, DR1, DSC2, DST, DUSP2, DUSP26, DVL1, DYNC1I1, DYRK2, E2F3, E2F5, EAF2, EAPP, EBNA1BP2, ECD, ECH1, ECHS1, EDEM1, EEF1E1, EFTUD2, EIF1B, EIF2AK2, EIF3J, EIF4A2, ELAC2, ELAVL1, ELK3, ELL2, ELMO1, ELOA, ELOC, EML1, EMP3, ENC1, ENO2, ENO3, ENOPH1, ENPP1, EP300, EP400, EPB41L2, EPHA3, EPHB2, ERAP1, ERCC1, ERLIN1, ERMAP, ESRRA, ETFBKMT, EXOC5, EXOSC10, EXOSC2, EXOSC4, EXOSC9, EXTL3, EZR, F3, FAM221A, FAM43B, FANCA, FASN, FBL, FBLN1, FCGR2A, FDFT1, FGF12, FGFR1OP2, FGFR4, FKBP4, FLNA, FLVCR1, FNDC3B, FOSL1, FOSL2, FOXD1, FOXK2, FSCN1, FUT4, FXR1, FZD4, GAB3, GABRA2, GAD1, GADD45A, GADD45G, GALE, GALNT2, GAPDH, GART, GATAD2B, GATM, GBA2, GBP2, GCDH, GDPD5, GJA1, GJB2, GK5, GLA, GLIPR2, GLS, GM2A, GMEB1, GMEB2, GMNN, GNA13, GNAI1, GNAS, GNB3, GNB4, GNG10, GNG11, GNG7, GNPTAB, GOLGA4, GPLD1, GPM6B, GPR19, GPS2, GPX1, GREB1, GRIK2, GSDMB, GSK3B, GSN, GSPT1, GSTM3, GTF2H1, GTF2H4, GUCY1B1, GXYLT2, GYG1, H1-4, H2AZ1, H2BC13, H2BC5, H3C4, H3C8, H4C8, HCCS, HDAC10, HDAC6, HDAC8, HDLBP, HEBP1, HEY1, HIF1A, HK1, HK2, HLA-DMB, HLA-DPB1, HM13, HMGB2, HMGN4, HMOX1, HMX1, HNRNPAB, HNRNPLL, HNRNPM, HOXB13, HPRT1, HPSE, HSD17B14, HSD17B6, HSD17B7, HSD3B7, HSPA6, HTRA2, HYAL2, ID1, IDH1, IDH2, IDI1, IFI35, IFI44, IFITM1, IGFBP4, IL10RB, IL12A, IL7R, IMMT, IMPA1, INO80, INPP4B, INTS8, IRAK1, IRF7, IRS1, IRX5, ITCH, ITGA7, ITGAV, ITGB5, ITGB6, ITPKB, ITPR3, ITSN2, JCAD, JMJD6, JOSD1, JTB, JUNB, KARS1, KCNC4, KCTD11, KCTD15, KDELR3, KDM1B, KHDC4, KHSRP, KIAA1217, KIF11, KIF20A, KIF2C, KITLG, KLC1, KLF4, KLHL2, KLHL24, KLHL29, KMT2A, KPNA2, KPNA5, KPNB1, KREMEN1, KRT18, KY, LAMP1, LARGE1, LARGE2, LATS1, LATS2, LCP1, LDHB, LDLR, LETM1, LGALS1, LGALS3BP, LIMK1, LMAN1, LMNB1, LMNB2, LPAR1, LPAR4, LPGAT1, LRBA, LRP8, LY6E, MAFF, MAFG, MAFK, MAGOHB, MAP2K6, MAP3K12, MAP3K13, MAP4K1, MAPK10, MAPK13, MAPK3, MAPK7, MAPKBP1, MAPRE2, MAST2, MATN2, MAZ, MBD4, MBP, MCC, MCCC2, MCL1, MCM2, MCM3, MCM5, MCM7, MDFIC, MDH1, MDM4, ME2, ME3, MED28, MELTF, MEST, MET, METAP2, MEX3C, MFF, MIA, MICOS10, MIF, MKNK1, MLYCD, MNAT1, MOAP1, MOG, MPI, MRE11, MRPL12, MRPL3, MRPL41, MRPS18B, MRPS28, MSH2, MSRA, MST1, MT1X, MTHFD2L, MVD, MXD4, MXI1, MXRA7, MYBBP1A, MYC, MYH9, MYL6B, MYO10, MYO1C, N4BP1, NACAD, NAE1, NAP1L1, NARF, NASP, NBL1, NCAM1, NCOA6, NCS1, NDC80, NDOR1, NDRG4, NDST1, NDUFA10, NDUFA13, NDUFA8, NDUFS8, NDUFV3, NECAP1, NEK2, NELFA, NEO1, NF1, NFE2L1, NFIB, NFIL3, NFKB2, NFKBIE, NFKBIL1, NFKBIZ, NFYC, NHERF1, NHERF2, NHP2, NKIRAS2, NKTR, NLK, NME4, NMI, NOLC1, NR1D2, NR2C2, NR4A3, NR5A2, NRBF2, NRBP2, NRG2, NRP1, NSMCE2, NSUN5, NUDCD2, NUDT1, NUF2, NUP54, NXF1, ODC1, OFD1, OGA, OGFRL1, ORC3, OSBPL3, OSTF1, OTULINL, OXSR1, P4HB, PABIR1, PABPC1, PAICS, PAK1, PAN2, PAPSS1, PAQR3, PARK7, PARN, PAX6, PAX8, PCDH1, PCDH10, PCDH18, PCLAF, PCMT1, PCNA, PCNT, PCYT1A, PDCD6, PDE8A, PDGFRL, PDK1, PDK3, PDLIM1, PER1, PER3, PEX12, PEX14, PEX3, PEX7, PFKL, PFKM, PGAM1, PGAP2, PGK1, PHB2, PHLDA3, PHTF2, PHYH, PHYHIPL, PIAS3, PIERCE1, PIGQ, PIGV, PIK3C2B, PIN1, PIP4K2A, PISD, PITPNB, PKD1, PKIA, PKN1, PKP4, PLAT, PLCB4, PLCD1, PLD1, PLEKHA3, PLEKHG2, PLK3, PLPBP, PLPP3, PMEPA1, PMF1, PMP22, PMPCA, PNISR, PNKD, PNMA1, PODXL, POLA1, POLD1, POLE, POLE3, POLG2, POLR2D, POLR2K, POMK, PPARA, PPID, PPM1B, PPP1R11, PPP1R14A, PPP1R3C, PPP2R1B, PPP2R5C, PPP3CB, PPP6C, PQBP1, PRELID3B, PRIM1, PRKACB, PRKAG2, PRKCZ, PRNP, PRPF31, PSAP, PSAT1, PSEN1, PSMA2, PSMA7, PSMB2, PSMD1, PSMD2, PSMD8, PSME1, PSME3, PSMF1, PTK7, PUDP, PYCR3, RAB13, RAB14, RAB22A, RAB3D, RAC1, RAD50, RAD51, RAD51AP1, RALGDS, RANBP1, RANGRF, RAPGEFL1, RASA2, RB1, RBMS1, RBX1, RCN3, RECK, RELA, REXO4, RFC1, RFC3, RFC5, RGS12, RHOBTB1, RHOG, RIF1, RIPK1, RNASEH1, RNASEL, RNF141, RNF166, RNF2, RNPS1, ROBO1, RPA1, RPA3, RPGR, RPL14, RPL27, RPL35A, RPL36A, RPL37A, RPL4, RPL41, RPN2, RPS15, RPS21, RPS23, RPS24, RPS28, RPS6, RPS6KA1, RPS6KA3, RPS6KB2, RPS9, RRAS2, RRM2, RRN3, RRP9, RSRP1, RTKN, RTN4, RUNX2, RUSC2, SACM1L, SAFB, SALL2, SAP30, SAR1B, SART3, SCAMP4, SCAPER, SCG5, SCN9A, SCNN1D, SCP2, SCUBE1, SCUBE2, SDC1, SDC2, SDC4, SDHC, SEMA3B, SERHL2, SERPINB6, SERPINF1, SERTAD3, SFI1, SFMBT1, SGCD, SGSM3, SH3RF1, SHCBP1, SIK1, SINHCAF, SIRT2, SIRT5, SIRT6, SKA1, SKP1, SKP2, SLBP, SLC19A2, SLC1A1, SLC1A5, SLC25A15, SLC25A20, SLC25A30, SLC25A39, SLC27A5, SLC29A1, SLC2A4, SLC30A5, SLC35B2, SLC37A4, SLC38A7, SLC6A6, SLC6A8, SLC7A2, SLC7A5, SLC9A1, SLK, SLPI, SLX4IP, SMARCA2, SMARCA4, SMARCB1, SMARCC1, SMC4, SMG6, SMG7, SNRPA1, SNRPB, SNU13, SNX18, SNX19, SNX5, SOCS2, SOD1, SOD3, SORBS1, SORL1, SOS1, SPARC, SPCS1, SPHK1, SPP1, SPRY2, SPTAN1, SPTLC2, SQSTM1, SRPK2, SRSF1, SRSF12, SRSF7, STAG2, STAT3, STAT5B, STC2, STIM2, STK24, STMN1, STRADA, STX2, STX3, STXBP2, SULT1A1, SUMO1, SYNE2, SYNRG, SZT2, TACC1, TADA2A, TADA2B, TAF1, TAF11, TAF12, TAF1L, TAGLN, TAMM41, TBC1D15, TBC1D17, TBC1D5, TBL2, TBP, TCEA1, TCF3, TCF7L1, TCIRG1, TCTN1, TECR, TENT5A, TERF1, TERF2, TERF2IP, TFCP2L1, TGFA, TGFB1I1, TGFB2, TGFB3, TGOLN2, THBS1, THBS2, THBS4, THRAP3, TIMELESS, TIMM17B, TIMP2, TIPARP, TK1, TKTL1, TLCD5, TLE1, TLE6, TLK1, TM4SF1, TMA16, TMED10, TMED2, TMEM107, TMEM245, TMEM248, TMEM45A, TMEM59, TMEM63A, TMSB10, TMX1, TNFAIP1, TNFRSF10B, TNFSF10, TNFSF9, TOMM22, TOP2A, TOR1A, TP53, TPD52, TPD52L1, TPP1, TPP2, TPR, TPX2, TRAF5, TRAF6, TRAPPC10, TRIM21, TRIM27, TRIM34, TSC1, TSC2, TSC22D3, TSGA10, TSPO, TSPYL4, TTC3, TUBB2A, TUBB4B, TUBB6, TUBG2, TXNIP, TXNL1, TYMP, UBA52, UBB, UBE2C, UBE2I, UBE2S, UBE3A, UCK2, UCP2, UHRF2, UNG, UPP1, UQCRC1, UQCRH, UROD, USB1, USF3, USP22, USP37, USP46, USP51, USP7, VAMP2, VAX1, VDAC1, VDR, VLDLR, VPS37B, VPS4A, VRK1, VSTM2B, WASF2, WEE1, WFDC2, WIPF2, WNK2, WWC1, WWC3, WWP1, YARS1, YPEL1, YWHAG, YWHAZ, ZBTB20, ZBTB5, ZC3H7A, ZC3HAV1, ZDHHC11, ZEB1, ZER1, ZFAND5, ZFP36L1, ZFYVE21, ZMIZ1, ZMIZ2, ZMPSTE24, ZMYND8, ZNF133, ZNF142, ZNF143, ZNF260, ZNF277, ZNF391, ZNF443, ZNF510, ZNF563, ZNF646, ZNF844, ZRANB1, ZSCAN32, ZW10, ZWILCH, ZWINT, ZXDC, ZYX
